Paper: PMC11087183
Gene lists read by software from the paper's tables and supplementary files (Rummagene). Names were converted to human gene symbols, whatever the organism studied; row order is not kept.

Column: CTI2-13-e1510-s001.pdf-0-Panel-4; CTI2-13-e1510-s001.pdf-1-Panel-4
Genes (5): CCL3, CCL2, CCL4, CXCL8, TNF
